Paper: PMC4314466
Gene lists read by software from the paper's tables and supplementary files (Rummagene). Names were converted to human gene symbols, whatever the organism studied; row order is not kept.

Column: 11671_2014_Article_707.nxml--Unnamed_1
Caption: mutated or transformed cells and its disruption contributes to abnormal cell growth and malignancy [**4**]  mRNA expressions of TP53 and related genes in SWCNT-transformed BEAS-2B cellsTP53TP53AP1TP53BP1TP53BP2TP53I11TP53I13TP53I3TP53INP1TP53INP2TP53RKTP53TG3
Genes (10): TP53I3, TP53I11, TP53INP1, TP53, TP53RK, TP53BP2, TP53I13, TP53INP2, TP53BP1, TP53TG3
